Source: Rummagene, which extracts columns of genes from supplementary tables. Genes are given as human symbols even where the study used another organism, and not in the table's order.

Genes (114): TNFSF4, CYP4B1, PDE4C, DZIP1, AFP, ATOH1, TKTL1, SMIM47, GOLGA8A, FANK1, CACNA2D4, BMPR1B, SLC2A4, LCN12, TRMT9B, DYNLT2, GLI2, COL23A1, GAB3, MPIG6B, ST6GALNAC1, CXCR4, INSL3, LEAP2, PFKFB4, GOLGA8B, RHBDL1, ZMAT4, ANKRD33, TRPM1, MYL7, PKNOX2, NRBP2, ITGA2B, GABRE, SLURP1, CADM1, EDN2, KISS1R, CST4, ALB, ABTB1, SPAG4, AGAP5, BHLHE40, LYPD5, S1PR1, RNF224, STC1, PTPRC, MLXIPL, TEX36, MYO15B, CNTFR, CREBRF, ISLR2, GPR150, PRCD, CDHR4, CROCC2, FILIP1, POU2AF1, SCGB1D4, CFHR4, GPM6A, CNTN2, PCSK4, SPI1, TNNT3, SMCO2, SULT4A1, LPIN3, ARHGAP36, DDIT4, WFDC3, SULF1, MXRA8, SNCB, CA12, NIM1K, SPACA6, FES, TERT, P2RX1, APOL4, TRIM17, EIF4E1B, ANO9, BNIP3, CYP2D7, HSF4, NDRG1, APLN, MRLN, NAALADL1, ITGA10, SLITRK6, CFAP74, DAW1, ANKZF1, CCDC148, FOXN4, MICALL2, FAM153A, PATL2, PPP1R1C, VEGFA, ADM, DPYSL4, COL21A1, STUM, KIFC2, TULP2, KDM3A
Column: molecules-30-03410.nxml-Table_A1-Gene_Upregulated

Genes (5): GPR157, LDAH, DDIT4, CA9, CXCR4
Column: molecules-30-03410.nxml-Table_1-TOP_DEGs

Paper: PMC12388004
